Paper: PMC8593146
Source: Rummagene, which extracts columns of genes from supplementary tables. Genes are given as human symbols even where the study used another organism, and not in the table's order.

Column: 41598_2021_1635_MOESM2_ESM.xlsx-Plan1-Gene
Caption: Table **1**  Supplementary Table S1
Genes (20): ADA2, ALS2, ARG1, ATL1, CAPN1, CYP7B1, ENTPD1, GBA2, HARS1, KIF1A, KIF5A, KLC2, PLP1, REEP1, REEP2, SPAST, SPG11, SPG7, WASHC5, ZFYVE26
